Paper: PMC8848643
Source: Rummagene, which extracts columns of genes from supplementary tables. Genes are given as human symbols even where the study used another organism, and not in the table's order.

Column: 12916_2022_2264_MOESM2_ESM.xlsx-S9-Unnamed_12
Caption: We first extracted the SNPs in LD (r**2**)  Additional file 2: Table S5. PD index SNPs and SNPs that were in linkage disequilibrium with the index SNPs (r2 > 0.6). Table S9. Summary of ASE analysis. Table S10. PD ASE SNPs were in linkage disequilibrium with coding SNPs. Table S11. Association significance between the TF binding-disrupting SNPs and gene expression in the human brain tissues. Table S12. Association significance between the TF binding-disrupting SNPs and gene expression in the human brain tissues (at least two brain eQTL datasets). Table S13. Association significance between the TF binding-disrupting SNPs and gene expression in the human brain tissues (at least three brain eQTL datasets)
Genes (10): KANSL1 KLHL7 CTSB MAPT WDR6 BIN3 C8orf58 ARL17B MCCC1 STK39

Column: 12916_2022_2264_MOESM2_ESM.xlsx-S10-Unnamed_1
Genes (11): CCAR2 KANSL1 LINC02210-CRHR1 MAPT LRRC37A2 STH NSF SPPL2C IP6K2 BIN3 KLHL7

Column: 12916_2022_2264_MOESM2_ESM.xlsx-S11-Unnamed_1
Genes (74): MAPT CCAR2 CCNT2 CHMP7 CTSB SLC25A37 C8orf58 TMA7 RHOBTB2 GPX1 LRRC37A2 TREX1 SETD1A ZNF668 PLEKHM1 BIN3 STK39 ZNF589 CRHR1 AMT KLHL7 IP6K1 LRRC37A ARL17B CELSR3 WDR6 ARIH2 STX1B P4HTM MCCC1 KLHDC8B CCDC71 WNT3 NEIL2 VKORC1 ARL17A PDLIM2 LRRC37A3 PRSS36 ARHGAP27 C3orf62 HR DALRD3 NICN1 ZNF646 GMPPB TOMM7 NDUFAF3 FAM167A NCKIPSD FMNL1 ARMC5 HSD3B7 CDC27 SPPL2C IHO1 KAT8 ITGAX KANSL1 NUP42 NME6 NPEPPS INKA1 STX4 MTMR9 TMEM163 BMP1 QRICH1 EGR3 CFAP119 GPNMB ZNF689 NMT1 NSF

Column: 12916_2022_2264_MOESM2_ESM.xlsx-S12-Unnamed_1
Genes (35): CRHR1 ZNF646 QRICH1 WDR6 PLEKHM1 ARL17B P4HTM C3orf62 ARL17A WNT3 KAT8 AMT PDLIM2 BIN3 ARHGAP27 FMNL1 CCNT2 CTSB C8orf58 NICN1 CCDC71 KANSL1 NUP42 NEIL2 GPNMB HSD3B7 LRRC37A2 ZNF668 MAPT NCKIPSD DALRD3 STX4 TMEM163 LRRC37A GPX1

Column: 12916_2022_2264_MOESM2_ESM.xlsx-S13-Unnamed_1
Genes (18): WDR6 NICN1 GPX1 LRRC37A C8orf58 LRRC37A2 ARL17A GPNMB P4HTM BIN3 PDLIM2 KAT8 DALRD3 NUP42 ARL17B AMT CCDC71 NCKIPSD

Column: 12916_2022_2264_MOESM1_ESM.doc-4-Table_S6_Identification_of_44_TF_binding-disrupting_SNPs_from_the_44_PD_risk_loci_6
Caption: We used the genome-wide significant (GWS) SNPs reported by Nalls et al. [2**1**]  Additional file 1: Figure S1. Reporter gene assays validated the regulatory effect of the identified TF binding-disrupting SNPs. Figure S2. CTCF, RAD21, and SMC3 knockdown resulted in significant changes of CRHR1-IT1, DND1P1, LRRC37A4P, MAPT expression in SH-SY5Y cell lines, indicating that these genes are regulated by the CTCF, RAD21 and SMC3 TFs. Figure S3. Boxplots of the eQTL analyses in the LIBD and CMC brain eQTL datasets. Figure S4. AMT gene expression in single-cell dataset of developing human neocortex (http://solo.bmap.ucla.edu/shiny/webapp/). Figure S5. ARL17A gene expression in single-cell dataset of developing human neocortex (http://solo.bmap.ucla.edu/shiny/webapp/). Figure S6. DALRD3 gene expression in single-cell dataset of developing human neocortex (http://solo.bmap.ucla.edu/shiny/webapp/). Figure S7. GPX1 gene expression in single-cell dataset of developing human neocortex (http://solo.bmap.ucla.edu/shiny/webapp/). Figure S8. KAT8 gene expression in single-cell dataset of developing human neocortex (http://solo.bmap.ucla.edu/shiny/webapp/). Figure S9. NCKIPSD gene expression in single-cell dataset of developing human neocortex (http://solo.bmap.ucla.edu/shiny/webapp/). Figure S10. NUPL2 gene expression in single-cell dataset of developing human neocortex (http://solo.bmap.ucla.edu/shiny/webapp/). Figure S11. P4HTM gene expression in single-cell dataset of developing human neocortex (http://solo.bmap.ucla.edu/shiny/webapp/). Figure S12. PDLIM2 gene expression in single-cell dataset of developing human neocortex (http://solo.bmap.ucla.edu/shiny/webapp/). Figure S13. STX4 gene expression in single-cell dataset of developing human neocortex (http://solo.bmap.ucla.edu/shiny/webapp/). Figure S14. WDR6 gene expression in single-cell dataset of developing human neocortex (http://solo.bmap.ucla.edu/shiny/webapp/). Table S1. 44 PD index SNPs used in this study. Table S2. PCR primers used to construct DNA fragments for reporter gene assays. Table S3: shRNAs used to knockdown of TFs. Table S4: RT-qPCR primers used in this study. Table S6. Identification of 44 TF binding-disrupting SNPs from the 44 PD risk loci. Table S7. 15 TF binding-disrupting SNPs for reporter gene assays. Table S8. Summary of the reporter gene assays. Table S14. Identification of differentially expressed genes in the prefrontal cortex of PD patients using RNA-Seq
Genes (10): TCF12 REST PBX3 RXRA NFIC POLR2A RAD21 SIN3A USF1 CTCF

Column: 12916_2022_2264_MOESM1_ESM.doc-5-Table_S7_15_TF_binding-disrupting_SNPs_for_reporter_gene_assays_5
Genes (10): CCAR2 PLEKHM1 TMEM163 KANSL1 ARL17B P4HTM MAPT CRHR1 MCCC1 PBRM1
